Gene lists read by software from the paper's tables and supplementary files (Rummagene). Names were converted to human gene symbols, whatever the organism studied; row order is not kept.

Genes (10): AKT1 ARF1 CD274 EGF ITGB1 NCK1 PLK4 PRKCZ RHOC TP53
Column: fmolb-11-1410445.nxml-TABLE_2-Gene

Genes (26): AFF1 AFF3 CREB3L4 EBF1 FOXP1 GATA2 HOXA1 IRF5 IRF6 JDP2 KLF5 NFATC1 NFATC2 PBX1 POU2F1 RARB RBAK RERE SMAD1 TCF12 TCF4 TP53 ZBTB16 ZNF148 ZNF169 ZNF41
Column: fmolb-11-1410445.nxml-TABLE_3-TF

Genes (10): AKT1 EBF1 FOXP1 GATA2 MEN1 NFATC1 PBX1 PRKCZ TCF12 TP53
Column: fmolb-11-1410445.nxml-TABLE_4-Genes_regulated_by_TF

Genes (34): AFF1 AFF3 BATF2 CREB3L4 EBF1 FOXP1 GATA2 HOXA1 IRF5 IRF6 JDP2 KLF5 LCOR MYNN NFATC1 NFATC2 NFIC PBX1 POU2F1 RARB RBAK RERE SMAD1 TCF12 TCF4 TF TFEC TP53 ZBTB16 ZNF148 ZNF169 ZNF226 ZNF227 ZNF41
Column: Table1.XLSX-S_1-Supplementary_table_1_TF-to-target

Genes (98): ABCG2 ACVR2A AFF1 AFF3 AKT1 ANKMY1 ANKRD22 ARF1 BCAT1 BIRC5 BLNK BMX BRD8 CALD1 CAMK2D CD22 CD274 CDC25B CSNK1G3 CYFIP2 DMAP1 EBF1 EGF EIF2AK2 ERCC6L FGFR1 FOXP1 G6PD GATA2 GBP1 GBP5 HDAC9 HOXA1 IFITM3 IKBKE IL2RB IRF5 IRF6 ITGB1 JDP2 JUP KIAA0319 KLF5 MAMLD1 MEAF6 MEN1 MME MMP9 MOGS MVP NDRG2 NEDD4L NFATC1 NFATC2 PAQR3 PBX1 PCBP4 PLK4 POU2F1 PPP2R5C PREPL PRKCZ PTCH1 RAD51B RARB RCAN3 RERE RGMB RGS10 RHOC RNF14 RPS6KA5 RRM2 SCARB1 SFN SIRT3 SLC1A3 SMAD1 SMG5 SOCS1 STEAP3 SUPT3H TBL1X TCF12 TCF4 TNFRSF18 TOPORS TP53 TTN UBAP1 UBE3A USP1 USP28 VSIG4 XPC ZBTB16 ZNF148 ZNF239
Column: Table1.XLSX-S_1-Unnamed_1

Genes (551): AASDH ABCG2 ABLIM3 ACACA ACSS2 ACVR2A ADGRG3 ADGRL1 AFAP1L2 AFF1 AFF3 AGAP4 AGFG1 AHI1 AIM2 AKT1 ALDH16A1 ALDH8A1 AMFR AMMECR1 ANGEL1 ANKMY1 ANKRD22 ANO10 ANOS1 ANXA8L1 AP3B2 AP3S1 APBA2 AQP9 ARF1 ARFGAP2 ARHGAP12 ARHGAP19 ARHGAP45 ARHGEF10L ARHGEF9 ARL1 ASAH1 ASPH ATP6V0E2 AZIN2 BATF2 BCAP31 BCAT1 BEND5 BICD1 BIRC5 BKGD BLNK BMX BNIP2 BRD8 BRI3 BZW2 C14orf132 C1orf87 C2orf42 C2orf81 C6orf120 CACNA1E CACNA2D1 CALD1 CAMK2D CAMSAP2 CAPN3 CASP8AP2 CBLB CCDC14 CCDC24 CCDC32 CCNI CD22 CD274 CD300LD CD36 CDC14B CDC25B CEP126 CEP57L1 CERS5 CETP CHLSN CLCF1 CLDN12 CLEC12B CLEC6A CLN5 CLNS1A CNDP1 CNKSR2 CNNM2 COLGALT2 COLQ COX20 CREB3L4 CRELD1 CRYBG1 CSGALNACT1 CSMD1 CSNK1G3 CSPP1 CSRP1 CTAGE1 CTDP1 CYB5D1 CYFIP1 CYFIP2 DBNDD2 DBNL DCAF4 DDT DDX11 DDX19B DEF8 DENND5B DIS3L DLAT DMAC2L DMAP1 DMXL1 DNAJC25-GNG10 DNM3 DNPEP DOCK4 DSN1 DTNB DTNBP1 DYNLT2 EBF1 EGF EIF2AK2 EIF4G1 ELAPOR2 ELP2 ENC1 ENOSF1 ENTPD1 EOLA1 EPB41L3 EPHA4 EPM2A EPSTI1 ERAP1 ERC1 ERCC6L ETV7 EXO5 F11R FAM135A FAM20A FAM219A FAM3C FAM81A FARP1 FCAR FCGR1A FCRLA FDFT1 FGFR1 FHIP1A FHL1 FHOD1 FIGNL1 FKTN FLYWCH2 FOXP1 FRS2 FTO G0S2 G6PD GAB2 GABPB2 GALNT14 GANAB GAPVD1 GAS2L1 GATA2 GBP1 GBP5 GBP6 GCA GET1 GIT1 GJB3 GLRA3 GOLGA7 GORASP2 GPR146 GRAMD1B GRINA GSTO2 GUCY1B1 GUK1 GYPB HACE1 HACL1 HCCS HDAC9 HHAT HIKESHI HLA-DPA1 HMCES HOXA1 HRH4 HYAL3 HYDIN IFITM3 IFNGR2 IFT38 IKBKE IL2RB IMMP1L IMPA1 INPP4A INTS7 IQGAP2 IRAG2 IRF5 IRF6 IST1 ITGB1 ITM2C ITSN1 JADE1 JAKMIP2 JDP2 JUP KCNE1 KCNIP2 KCNMA1 KCTD15 KIAA0319 KIR3DS1 KLF5 KNOP1 KPNA5 KREMEN1 KRT33B LCOR LDLRAD4 LILRB4 LIPM LMAN2L LRCH1 LRRC17 LTBP4 LYRM1 LYSMD4 MAMLD1 MAOB MCFD2 MCMBP MCPH1 MCRIP1 MCU MEAF6 MED24 MEN1 METAP1D METTL18 MFAP3L MIA3 MICAL3 MIER3 MIGA2 MIOS MIS12 MME MMP9 MMS19 MOGS MRPL48 MRRF MT1E MTERF3 MTIF2 MTNAP1 MVP MYNN NAT8 NCK1 NDRG2 NEDD1 NEDD4L NEK1 NEK4 NFATC1 NFATC2 NFIC NFKBID NIT1 NME6 NMNAT3 NREP NRN1 NUP210L NUP93 OGFOD1 ORMDL1 P2RY14 PALM2AKAP2 PAM PAQR3 PARP16 PARPBP PAWR PBX1 PCBP3 PCBP4 PCDHGB5 PCNP PDCD1LG2 PDE8A PEAR1 PEX5 PFKFB3 PFKP PGAP3 PHOSPHO2 PLA2G4C PLCH2 PLCXD1 PLEKHB2 PLK4 PLS1 PNISR PNKD POLR1B POU2F1 PPHLN1 PPP2R5C PPP6R3 PRCP PREPL PRICKLE1 PRKCZ PRMT7 PRPF4 PTBP3 PTCH1 PTPRE PUF60 PUS7 PXT1 QDPR QSOX1 R3HDM1 R3HDM2 RAB11FIP3 RABEP1 RABL2A RABL2B RAD51B RAP1B RARB RASGRP3 RBAK RBM28 RCAN3 RCC1L RCN2 RDX RECQL5 RERE RGMB RGS10 RHD RHOC RIC8B RMDN2 RNF14 RNF167 RPAP3 RPGR RPS6KA5 RPS9 RPUSD4 RRM2 RUSC1 RUVBL2 SACS SAMD12 SASH1 SCAPER SCARB1 SCARF1 SCP2 SCRN1 SEC13 SEMA4D SEMA7A SEPTIN11 SEPTIN2 SEPTIN4 SEPTIN7 SERPING1 SFN SHMT2 SIGLEC1 SIRT3 SLC12A2 SLC16A3 SLC1A3 SLC25A39 SLC29A3 SLC35A2 SLC35G2 SLC4A7 SLC4A8 SLC52A2 SLC67A2 SLC6A12 SLU7 SLX1B SMAD1 SMG5 SMG6 SMIM14 SMKR1 SNAP47 SNX19 SOAT1 SOCS1 SPATA6 SPICE1 SPIN2B SPTLC1 SRR SRSF11 SSR4 ST3GAL6 ST6GALNAC3 ST7 STEAP3 SUGP2 SUPT3H SYNRG TARS2 TBC1D2 TBC1D30 TBC1D32 TBL1X TCAF2 TCF12 TCF4 TFEC TGFB1I1 TJAP1 TK2 TLR10 TM4SF19 TMC5 TMEM107 TMEM129 TMEM150A TMEM176B TMEM220 TMEM229B TMEM272 TMT1B TNFAIP6 TNFRSF18 TNS2 TOMM40 TOPORS TOR2A TP53 TP53I11 TPD52L2 TPM1 TPRA1 TRDMT1 TRIM16 TRIM37 TRIM52 TRPM3 TSC1 TSLIG3A TSPOAP1 TTC21A TTN TUBA1C TUBB6 TUBGCP5 UBAP1 UBE3A UCKL1 UNC119 UPP1 USP1 USP19 USP28 USP45 USP47 USP53 VAMP7 VEZT VNN1 VPS13D VPS37A VSIG4 WARS1 WASF1 WASHC2C WDR53 WDR74 WDR77 XPC ZBTB16 ZBTB42 ZC3H11A ZC3H14 ZFY ZFYVE27 ZKSCAN4 ZMAT4 ZMYND11 ZMYND8 ZNF138 ZNF148 ZNF169 ZNF174 ZNF189 ZNF197 ZNF226 ZNF227 ZNF23 ZNF239 ZNF25 ZNF281 ZNF285 ZNF287 ZNF331 ZNF33B ZNF354A ZNF41 ZNF429 ZNF485 ZNF540 ZNF565 ZNF570 ZNF630 ZNF639 ZNF654 ZNF655 ZNF665 ZNF772 ZNF799 ZNF83 ZUP1
Column: Table1.XLSX-S_2-Unnamed_1

Paper: PMC11150615
